Paper: PMC6852955 (part 2 of 2)
Gene lists read by software from the paper's tables and supplementary files (Rummagene). Names were converted to human gene symbols, whatever the organism studied; row order is not kept.

Column: 13072_2019_313_MOESM2_ESM.xlsx-Astrocyte_DE_genes-gene
Caption: Principal component analysis (PCA) of log**2**  Additional file 2: Table S2. Differentially expressed genes across HD astrocyte differentiations
Genes (1310): A2M, ABAT, ABCA2, ABCB6, ABR, ACOT11, ACOT7, ACOX1, ACOX2, ACP6, ACP7, ACSL1, ACSL4, ACSL6, ACSS1, ACSS3, ACTA2, ACTG2, ACTN1, ACTN4, ACVR1, ADAM12, ADAM19, ADAMTS10, ADAMTS14, ADAMTS15, ADAMTS2, ADAMTS6, ADAMTSL1, ADAMTSL3, ADAMTSL4, ADCY6, ADCY7, ADD3, ADGRA2, ADGRB2, ADGRB3, ADGRV1, ADHFE1, ADM2, ADORA1, ADRB2, ADSS2, AEBP1, AFF3, AGFG2, AGRN, AGTRAP, AHCY, AHCYL2, AIF1L, AK1, AK4, AKAP12, AKR1B1, AKR1B10, AKR1B15, ALDH1A3, ALDH3B1, ALKAL1, ALPK2, AMOTL1, AMOTL2, AMPD3, ANGPTL4, ANK2, ANKRD13A, ANKRD28, ANKRD34B, ANKS1A, ANKS1B, ANLN, ANXA2R, ANXA3, AP1S1, AP1S2, AP3M2, APBB2, APC, APLP1, ARAP3, ARC, ARHGAP11A, ARHGEF2, ARHGEF9, ARID5B, ARL9, ARMC3, ARMH4, ARPC1B, ARRDC2, ARRDC4, ARSJ, ASAP2, ASB2, ASF1A, ASNS, ASPM, ATAD2, ATL1, ATP10A, ATP10D, ATP13A3, ATP1B2, ATP2B4, ATP6V0E2, ATP6V1C1, AURKA, AXL, B3GALT1, B3GLCT, B3GNT2, B4GALNT1, B4GALT1, BACH2, BBLN, BBS1, BBS2, BCAT1, BCO2, BCOR, BDH2, BDNF, BEND6, BEND7, BEX2, BEX3, BGN, BICC1, BIRC5, BMAL2, BMP1, BMP7, BNC2, BTBD10, BTD, BUB1, C1QL1, C1QTNF1, C1orf198, C1orf226, C2, C4A, CA11, CACHD1, CACNA1A, CALB2, CALCR, CALD1, CAMKV, CAPNS1, CAPZB, CARD10, CARS1, CASP4, CATSPERG, CAV1, CAVIN2, CBS, CBX2, CCDC13, CCDC136, CCDC191, CCDC3, CCDC40, CCDC50, CCDC92, CCN1, CCNB1, CCNB2, CCND2, CCNF, CD200, CD274, CDC123, CDC20, CDC42EP4, CDC6, CDCA2, CDCA5, CDCA7, CDCA8, CDH10, CDH13, CDH17, CDH20, CDH4, CDH7, CDH8, CDK1, CDK18, CDKN2A, CDKN2B, CDON, CEBPG, CELF2, CEMIP, CENPE, CENPF, CENPM, CERS4, CFAP107, CFAP43, CFAP70, CFAP77, CFI, CFL2, CHAC1, CHGB, CHN2, CHRNB4, CHST15, CHST6, CHST8, CILP2, CIMAP3, CITED2, CKAP2L, CKB, CLCN7, CLEC18A, CLMP, CLU, CMPK1, CNEP1R1, CNIH2, CNN1, CNN2, CNR1, CNTF, CNTN6, CNTNAP3, COL11A1, COL11A2, COL15A1, COL16A1, COL1A1, COL1A2, COL22A1, COL26A1, COL2A1, COL3A1, COL4A1, COL5A1, COL5A2, COL6A1, COL8A1, COL8A2, COL9A2, COMMD9, COMP, CPA4, CPAP, CPE, CPEB2, CPEB4, CPNE2, CPPED1, CRABP2, CRB2, CREB3L1, CREB5, CREG1, CRIM1, CRIP1, CRISPLD2, CRLF1, CRY1, CRYBB2, CRYBG3, CSDC2, CSGALNACT2, CSPG4, CSPP1, CSRP1, CSTA, CTIF, CTNNA2, CTNNAL1, CTNNBIP1, CTPS1, CTSO, CTTNBP2, CXADR, CXCL14, CXXC5, CYB561A3, CYP26A1, CYP46A1, CYP4V2, DAAM1, DACH1, DACT1, DBP, DCBLD2, DCT, DDAH1, DDIT4, DDR1, DDT, DEPDC7, DES, DGCR6, DGKA, DIP2A, DIPK1A, DIRAS2, DISP3, DLC1, DLGAP5, DMRTA2, DNAAF3, DNAJA2, DNAJB4, DNASE2, DNER, DOCK6, DOCK9, DPP6, DPP7, DPYSL5, DRC1, DRC9, DRD2, DSE, DSP, DTL, DTNA, DTX4, DUSP1, EAF2, EBI3, ECE1, ECM1, ECT2, EDA2R, EDEM1, EDN1, EDNRB, EFCC1, EFEMP1, EFNB1, EFNB3, EGLN3, EHBP1, EHD4, EIF2S2, EIF2S3, EIF3D, EIF4EBP1, EIF5A, ELAPOR2, EMID1, EMILIN3, EML6, EMP3, ENAH, ENDOD1, ENHO, ENO4, ENPP2, ENTPD1, ENTPD2, ENTPD4, ENTPD6, EOGT, EPAS1, EPB41L2, EPB41L3, EPB41L4B, EPCIP, EPHA2, EPHB1, EPHB4, EPHB6, EPS8, ERP29, ERRFI1, ESPL1, ETNK2, ETS1, ETV5, EXT1, EYA4, EZH2, F3, FABP3, FABP5, FABP7, FADS1, FADS2, FADS3, FAM107B, FAM124A, FAM131B, FAM135A, FAM13C, FAM171A2, FAM181B, FAM184A, FAM184B, FANCD2, FANK1, FAT3, FBLIM1, FBLN1, FBLN5, FBN1, FBXO2, FBXO32, FBXO44, FCHSD2, FERD3L, FEZ1, FGF13, FGF2, FGFR2, FGFR3, FHL2, FILIP1L, FLNB, FLRT2, FMNL2, FMNL3, FNDC1, FOS, FOSL1, FOSL2, FOXA1, FOXF2, FOXJ1, FOXM1, FRMD6, FRY, FRZB, FSCN1, FSD1, FST, FSTL3, FTO, FUOM, FURIN, FXYD5, FXYD6, FZD3, FZD4, FZD7, GABBR1, GABRB1, GABRQ, GADD45B, GAL, GAL3ST3, GALNS, GALNT12, GALNT16, GALNT2, GALNT6, GAR1, GARRE1, GAS1, GAS6, GATA6, GATM, GDAP1L1, GDF15, GDPD2, GDPD5, GFPT2, GFRA3, GGH, GGT5, GJC1, GK, GLB1L2, GLCCI1, GLIPR1, GLOD4, GLRB, GLRX, GLS, GLYATL1, GMPR, GNAQ, GNG7, GORASP1, GPLD1, GPM6A, GPM6B, GPR176, GPR19, GPR37, GPR37L1, GPR55, GPRC5A, GPT2, GPX1, GPX3, GRIA1, GRIA3, GRIN3A, GSDME, GSTK1, GSTM2, GSX1, GTF2F2, GTPBP2, GTSF1, GXYLT2, H2AZ1, HACD2, HACL2, HAND1, HAPLN3, HBEGF, HEG1, HEPH, HHEX, HILPDA, HIP1, HIP1R, HJURP, HK2, HMBOX1, HMGB3, HNMT, HNRNPH1, HOGA1, HOOK2, HOPX, HPCAL1, HPS5, HS3ST5, HS6ST1, HSD11B1, HSD17B6, HSD17B8, HSPA12A, HSPA1A, HSPG2, HTRA1, HUNK, HYCC1, ICAM1, ICAM5, ID2, ID4, IFITM10, IGDCC4, IGF1, IGFBP3, IGFBP4, IL13RA1, IL17RC, IL1RAP, INA, INAVA, INHBA, INPP4B, INPP5D, INTS13, IQUB, ITGA11, ITGA3, ITGA5, ITGA6, ITGB3, ITGB4, ITGB5, ITIH3, ITIH6, ITPR3, IVNS1ABP, JAG1, JAKMIP2, KAZN, KCNB1, KCNG1, KCNH2, KCNIP3, KCNJ10, KCNMB1, KCNN4, KCNQ2, KCTD10, KDR, KHDRBS3, KIAA0319, KIF11, KIF16B, KIF20A, KIF21A, KIF23, KIF2C, KIFC1, KIFC3, KIT, KLHDC10, KLHDC8B, KLHL23, KLHL5, KLRC1, KNTC1, KPNA2, KRT17, LAMB1, LAMB2, LANCL2, LBH, LCA5, LCN2, LGALS1, LGI2, LGI3, LGMN, LHFPL3, LHFPL6, LHX2, LIF, LIFR, LIMA1, LIMS1, LIMS2, LIN7A, LIPA, LIPG, LMBRD1, LMCD1, LMNB1, LMO2, LMO7, LMOD1, LOX, LOXL2, LPAR3, LPAR4, LPGAT1, LPP, LRATD2, LRP5, LRP8, LRRC27, LRRC3, LRRC4C, LRRC52, LRRC8D, LRRC8E, LRRN1, LRRN2, LRRN3, LRRN4, LSAMP, LTBP1, LUZP1, LYN, LYPD1, LYPD8, LYPLA2, MAB21L1, MACIR, MAFF, MAMDC2, MAN1A1, MAN1C1, MAN2A1, MANEAL, MAOA, MAOB, MAP2, MAP2K4, MAP3K5, MAP3K7CL, MAP6, MAPK10, MAPK8IP2, MAST2, MATN2, MBOAT1, MCM3, MCM4, MCM5, MCM6, MDGA1, MDH1B, MDM2, ME3, MEGF10, MEGF9, MEST, MET, METTL21A, MGAT4A, MGST1, MICALL1, MKI67, MLC1, MLF1, MMP10, MMP11, MMP28, MMRN1, MOAP1, MOGAT2, MORN2, MPPED2, MR1, MRC2, MRPS6, MRTFA, MSRB3, MSX2, MTHFD1L, MTHFD2, MTSS1, MTTP, MXI1, MXRA5, MYADM, MYBL2, MYC, MYCN, MYH9, MYL12A, MYL9, MYO10, MYO1B, MYO1C, MYO1D, MYO1E, MYO5B, MYO7A, MYOZ2, N4BP2L1, N4BP3, NABP1, NAGLU, NANOS1, NCAN, NCAPD2, NCAPG, NCEH1, NCLN, NCS1, NDC80, NDP, NEBL, NECAB1, NEFL, NEFM, NEIL2, NEK11, NELL2, NES, NEXN, NFE2L3, NGFR, NIBAN1, NIBAN2, NID1, NIM1K, NLGN3, NLGN4X, NOTCH1, NPC1, NPDC1, NPR1, NPTX1, NPTXR, NREP, NRG2, NRIP1, NRP2, NSMF, NT5DC3, NTN4, NTNG1, NUAK1, NUPR1, NUSAP1, NXPH3, OAS1, ODAPH, OFD1, OGFRL1, OLFM2, OLFML3, OPCML, OPRD1, OSBPL10, OSGIN1, OXCT1, OXTR, P2RX6, P3H1, P4HA2, P4HA3, PACRG, PACSIN1, PACSIN3, PAK1, PAK3, PALD1, PALLD, PAMR1, PAPPA, PAPSS2, PARP16, PARVA, PAWR, PBXIP1, PCDHB11, PCDHB12, PCDHB13, PCDHB3, PCK2, PCNA, PCNX1, PCSK1N, PCSK5, PCSK6, PCSK7, PDCD4, PDE4D, PDGFRL, PDIA5, PDLIM1, PDLIM3, PDLIM5, PDLIM7, PDPN, PEPD, PFKFB2, PFN1, PGF, PGGT1B, PGM2L1, PGM5, PHKG1, PHLDA3, PHLDB2, PHYHIPL, PI3, PIDD1, PIEZO1, PIGM, PIK3CB, PIK3IP1, PITPNC1, PKNOX2, PKP2, PLA2G12A, PLAAT3, PLAU, PLAUR, PLCE1, PLD5, PLEKHA1, PLEKHA4, PLEKHA6, PLEKHB1, PLEKHG1, PLIN2, PLK1, PLK2, PLOD2, PLOD3, PLP1, PLPBP, PLPP2, PLPP3, PLPP4, PLXNA2, PMEPA1, PMP22, PNMA8A, POC1A, PODN, POLD1, POLE, POMT1, POTEH, POU3F4, PPARGC1B, PPFIBP2, PPM1F, PPM1H, PPP1R14A, PPP1R17, PPP1R9A, PPP2R5B, PPP4R4, PRC1, PRCP, PRDM6, PRDX6, PRICKLE1, PRKAR2B, PRKX, PRMT2, PRMT2IP, PRODH, PRPS2, PRPSAP1, PRR5, PRR5L, PRRG1, PRRX1, PRRX2, PRSS12, PRUNE2, PSTPIP2, PTGDS, PTN, PTPN14, PTPRB, PTPRH, PTPRK, PTPRM, PTPRN2, PTPRR, PTPRZ1, PTTG1, PVR, PXDN, PXDNL, PYCR1, QPCT, QTRT2, RAB11FIP5, RAB29, RAB3IP, RAB6B, RABL2B, RACGAP1, RAD51C, RAI14, RALGPS2, RAMP1, RANBP3L, RASA3, RASGRP3, RASL10B, RASSF1, RASSF3, RASSF4, RBFOX2, RBM3, RBM44, RCAN1, RCN3, RECK, RECQL, RERG, RESP18, REXO2, RFLNB, RFTN1, RFTN2, RFX2, RFX4, RGCC, RGMA, RGS16, RHBDD2, RHBDL3, RHOJ, RHOU, RHPN2, RIC1, RIDA, RIMKLA, RIOK2, RND1, RND3, RNF144B, RNF19A, RNF207, ROBO3, RPGR, RPL26L1, RPS27L, RPS4X, RRAGB, RRAGD, RRAS, RRM2, RRM2B, RSPH4A, RTN3, RUFY3, RUNX1, RUSC2, RXRG, S100B, SAMD13, SAPCD1, SC5D, SCARA3, SCG2, SCN2A, SCTR, SCUBE2, SCUBE3, SDC1, SEC11C, SELENOP, SEMA4A, SEMA5A, SEMA6A, SEMA6D, SERAC1, SERINC5, SERPINF1, SERPING1, SESN2, SESN3, SEZ6, SEZ6L2, SFRP1, SFXN5, SGCE, SGK1, SGMS2, SH2B3, SH3BP4, SH3D19, SHCBP1, SHISA2, SHISA9, SHISAL2A, SHMT1, SHMT2, SIM2, SIN3B, SINHCAF, SIPA1L2, SIRAL2, SKAP2, SKIL, SLAMF7, SLC12A8, SLC15A2, SLC16A1, SLC16A2, SLC16A3, SLC16A9, SLC17A8, SLC18A3, SLC18B1, SLC1A3, SLC1A4, SLC1A5, SLC22A15, SLC22A23, SLC22A4, SLC25A33, SLC25A5, SLC26A11, SLC26A2, SLC26A7, SLC2A1, SLC2A11, SLC2A12, SLC2A13, SLC2A3, SLC35B4, SLC35F2, SLC38A1, SLC38A2, SLC38A3, SLC39A11, SLC39A14, SLC41A1, SLC4A4, SLC5A3, SLC60A1, SLC6A9, SLC7A1, SLC7A11, SLC7A5, SLC7A7, SLC8A1, SLC9A7, SLIT1, SLITRK2, SLPI, SMIM3, SMPDL3A, SMTN, SMURF2, SMYD2, SNAP91, SNCA, SNED1, SNTB1, SNTB2, SNX25, SORBS2, SORL1, SP9, SPAG16, SPAG5, SPARCL1, SPECC1, SPEF2, SPHK1, SPOCK1, SPTSSA, SRD5A1, SRF, SRGAP1, SRGAP2, SRPX, SSR2, ST3GAL1, ST3GAL5, ST3GAL6, ST6GALNAC2, ST8SIA1, ST8SIA4, STARD10, STAT1, STC2, STEAP3, STING1, STK17A, STK32C, STK38L, STMN2, STMN3, STN1, STON2, STRIP2, SULF1, SUMF2, SUN2, SUPV3L1, SVIL, SYBU, SYDE1, SYNE2, SYNJ1, SYNJ2, SYNPO2, SYT12, SYT14, SYT5, SYTL2, TAB2, TACC1, TACC3, TAFA5, TAGLN, TAPBPL, TARS3, TBC1D10A, TBC1D2B, TBC1D9, TCEAL5, TCEAL7, TCIRG1, TCN2, TCP11L1, TCTA, TEAD1, TENM4, TENT5A, TES, TESC, TFAP2A, TFAP2C, TFPI2, TGFA, TGFB1, TGFB1I1, TGFB2, TGFBR1, TGFBR2, TGIF1, TGM2, THAP12, THBS1, THNSL1, TIAM1, TIGAR, TIMP3, TIMP4, TINAGL1, TK1, TLCD5, TLE1, TLE2, TLE3, TLL1, TLN1, TLX3, TM7SF2, TMBIM1, TMEM106C, TMEM108, TMEM109, TMEM132A, TMEM132E, TMEM163, TMEM164, TMEM176B, TMEM202, TMEM229B, TMEM255A, TMEM255B, TMEM263, TMEM45A, TMEM47, TMEM64, TMEM86A, TNC, TNFRSF10B, TNFRSF18, TNFRSF1B, TNFRSF21, TNFSF4, TNNT1, TNS1, TNXB, TOB1, TOB2, TOP2A, TP53I3, TPM2, TPM4, TPX2, TRABD2A, TRIB1, TRIB3, TRIM22, TRIM29, TRIM4, TRIOBP, TRIP10, TRIP13, TSC22D1, TSPAN12, TSPAN13, TSPAN33, TSPAN6, TTC8, TTC9, TTK, TTLL12, TTYH1, TTYH2, TTYH3, TUBA1C, TUBB, TUBB2A, TUBB4B, TUFT1, TYMS, UAP1, UBASH3B, UBE2C, UBE2S, UBE4B, UCN2, UCP2, UGDH, UHRF1, UNC5B, UNC80, UPP1, USF1, USP25, VAPB, VASP, VAV2, VAV3, VCAN, VCL, VEGFA, VOPP1, VSX1, VWA1, VWA3B, VWA5A, WDPCP, WDR17, WDR62, WDR86, WIF1, WNK2, WNT4, WSCD1, WWC1, XPR1, YBX1, YWHAH, ZBTB7C, ZCCHC24, ZCCHC7, ZDHHC1, ZDHHC22, ZFPM1, ZIC3, ZMAT3, ZNF215, ZNF423, ZNF432, ZNF772, ZWINT, ZYX

Column: 13072_2019_313_MOESM3_ESM.xlsx-Genes_DE_at_all_stages-ACOX1
Caption: and the greatest variability takes place at the astrocyte stage (Additional file 1: Figure S**3**)  Additional file 3: Table S3. 36 genes differentially expressed at every stage of HD astrocyte differentiation
Genes (62): AK1, ATP10D, C1orf198, CDC123, CDC42EP4, CENPF, CNEP1R1, CNTNAP3, COL11A1, COL16A1, COL1A2, COL2A1, COL5A2, DCBLD2, DGKA, DNAJA2, DTL, ERP29, FABP3, FABP5, FGFR2, FTO, GALNT16, GK, GLOD4, GPX1, HEPH, HOOK2, HSPA1A, KCTD10, KLHL5, KNTC1, LOX, LYPLA2, MOAP1, NCAN, NGFR, NID1, NLGN4X, NRP2, PGF, PHLDA3, PHYHIPL, PLP1, POLE, PRODH, PTGDS, PTPRM, RND3, RNF144B, RRM2B, RTN3, SLC2A11, SLC39A11, SLC6A9, SLIT1, SNTB1, TMEM255A, TSPAN13, UBE2C, USF1, ZIC3

Column: 13072_2019_313_MOESM7_ESM.xlsx-Motif_Counts-Motif
Caption: the presence of binding sequences of a large number of different TFs (Additional file **7**)  Additional file 7: Table S7. Motifs enriched in nearest differential peaks associated with E2F target genes
Genes (87): ALX1, ARID3A, ASCL2, BHLHE40, CEBPA, CTCF, DLX1, E2F3, E2F4, E2F6, E2F8, EGR1, ELK1, ETS1, ETV4, ETV6, FOS, FOSL1, FOSL2, FOXA2, FOXC1, FOXI1, FOXK1, FOXP1, GATA3, GCM1, GLIS1, HBP1, HIC1, HMX1, HNF4A, HOXC12, IRF5, JDP2, KLF1, KLF12, KLF4, MAX, MEF2C, MEIS1, MESP1, MSC, MYBL2, NEUROD2, NFATC1, NFE2, NFYA, NHLH1, NKX2-4, NKX3-2, NR2E1, NR2F2, PAX2, PKNOX2, PLAG1, POU2F1, POU3F3, RARG, RFX4, RREB1, RUNX1, RUNX2, RXRA, SMAD3, SOX10, SOX17, SOX2, SOX3, SOX9, SP1, SP2, SP4, SPIC, TCF3, TEAD3, TFAP2C, TFAP4, YY2, ZBTB49, ZFX, ZIC1, ZIC3, ZNF232, ZNF263, ZNF423, ZNF713, ZSCAN4
